Gene lists read by software from the paper's tables and supplementary files (Rummagene). Names were converted to human gene symbols, whatever the organism studied; row order is not kept.

Genes (10): F10, F3, F2, F12, F7, F5, F8, ATP5PF, F9, F11
Column: pharmaceutics-14-01947.nxml--Formulation
Caption: in the range from 0.326 ± 0.05 to 1.000 ± 0.00, as shown in **Table 3**  Data of particle size and PDI with a combination of stabilizersF1F2F3F4F5F6F7F8F9F10F11F12F13

Paper: PMC9500859
